Paper: PMC7380451
Gene lists read by software from the paper's tables and supplementary files (Rummagene). Names were converted to human gene symbols, whatever the organism studied; row order is not kept.

Column: ces-04-199.nxml--Substrate
Caption: **Table 1**  Summary of PRMT5 substrates and the biological effect of their methylation by PRMT5HistonesH4R3H3R8, H4R3H3R2Transcription regulatorsE2F1RelA/p65KLF4SREBP1Androgen ReceptorSKIBCL6FOXP3SplicingSRSF1ZNF326SignalingCRAFPDGFRDNA damage responseTDP1FEN1RAD9OthersIFI16TRIM21
Genes (15): FEN1, SRSF1, PDGFRB, ZNF326, E2F1, SREBF1, RAF1, TDP1, IFI16, SKI, KLF4, RAD9A, BCL6, FOXP3, TRIM21
